Paper: PMC10103869
Gene lists read by software from the paper's tables and supplementary files (Rummagene). Names were converted to human gene symbols, whatever the organism studied; row order is not kept.

Column: EPH-108-568-s001.xlsx-Sheet_2_-_Pearson_corr-genename
Genes (1087): TM2D2, PDXDC1, CISD3, NDUFS5, HPGD, JSRP1, ESAM, MRGPRF, SLPI, NTN1, CLUH, TSPO2, CASK, FRK, SDHC, ITLN1, PLK2, ANTKMT, RNF5, NEU4, ETFDH, PLCE1, PRICKLE4, BSCL2, LIMA1, EFCC1, ADH1A, ST6GALNAC4, TMEM50B, SHROOM3, RAB3D, TOMM40L, BAIAP2L1, CREB3, AZGP1, GFUS, CD302, SYT12, SPRY1, B4GALT5, SLC30A4, NDUFC2-KCTD14, SLC35A2, PRR13, UQCRH, SLC6A9, ATP2C2, TMEM63B, CALR, PNP, CAVIN2, SH2D4A, MGST2, EPB41L3, CFB, GPD1, CLDN23, SDC1, ESPN, PIR, PIGF, ST6GALNAC1, SORT1, AGR3, SGPP2, MYO1D, ZDHHC12, CRK, BIVM, ETHE1, TOM1, STAP2, GMPPA, SARS1, MPDU1, B3GNT3, ATP5MC3, LRR1, NENF, TM9SF4, COG7, DNAJA3, PI3, COPZ1, ZNF629, TRNP1, FDX1, S100G, AURKAIP1, TNFSF13, CCND1, NDUFA7, DENND2B, UQCRQ, ATP1B3, NDUFC1, WNT4, SEC13, FOXQ1, COX5B, KISS1, CD24, PTPRN2, PMF1-BGLAP, ITLN2, PGD, CORO2A, GJB2, RAB1B, FGFR4, RPS6KB2, SEC24D, SUCLG1, IMPA2, MFRP, TMEM120A, GGT6, MMAA, NDUFA8, TRUB2, YIPF2, BPNT1, TMX2, FCGBP, ZNHIT1, MPV17L, MAOA, GJB1, HADHA, MACROD1, NADSYN1, BCKDK, PGCKA1, KHK, FAM222B, VPS25, AGMAT, QNG1, SOD2, LGALS2, TMEM176B, SHH, MTCH2, DHRS7B, NUDT22, PLAC9, C3orf70, SLCO2A1, PIGP, GSTA2, TSLIG3C, TLE2, NPDC1, MPI, COX7A2, PIP5K1B, C2orf15, DNPH1, MED11, GLRX, THEM6, UBTD1, MRPL34, PDSS1, ARRDC4, DUOXA2, CSRP1, CCDC107, SACK1E, ISOC2, CBR1, STOML1, ATRAID, COASY, ALDH6A1, SLC52A1, BCAM, ELAPOR1, ARHGDIA, EMC7, CTNNBIP1, ATP5PD, LZTS3, NAMPT, RAC1, MICOS10, PROM2, GRAMD2A, SLC27A2, CHMP3, ACOT8, NDUFB7, TMEM250, BCO1, ATP6V0D1, DEFA6, MRPL32, P4HTM, BCAP29, PLA2G2A, RNPEP, PCCA, ATOH1, ATP6V0C, UAP1, CDX2, TM9SF3, PDZK1, ERN2, BCAS1, BTBD3, EFNB1, PITX1, HSPBP1, CCL2, PCCB, ESRP1, SLC25A20, TMC5, CKAP4, TST, WFDC2, COA3, PODXL2, NMRAL1, CCDC149, GDF15, EIF4EBP1, ADGRG7, ACP6, RBM47, ESRRA, ADA, KLHL25, FKBP9, ATP6V0B, TIAM2, ACKR4, IFI27L1, MICOS13, GLMP, RPN1, RHBDD3, ACAD8, SLC16A2, NCLN, KCNJ4, S100A9, SEC11C, KLHL8, RIN2, BACE1, PDLIM1, KCNK3, AVPI1, B3GNT5, PHB1, GRHL2, HEMK2, MRPL12, VDR, PPDPF, MUC13, SLC35C1, CTSA, FAM3D, MCRIP2, BCL2L14, SLC34A3, KDELR3, CRYL1, FAHD1, HK2, SNORC, TPSG1, OLFM4, COX8A, COX14, TCEA3, FABP4, DYNC1I2, NDUFA9, KRT18, RPS27L, HAGH, REG3A, MTX1, SDF4, CASP1, CAPN5, ELF3, STOML2, COPS5, NDUFS2, GCNT3, GSTK1, PLEKHG5, IL17RE, GAS6, TMEM126A, LRG1, PYGB, PGAP4, RABL3, OGDH, PRDX2, REC8, ALDH16A1, MAPK13, MAFF, SCOC, EPN1, PPCS, COL23A1, HRH1, VPS4A, UFC1, HEBP2, OXNAD1, SDF2L1, S100P, ONECUT2, BAG3, RNASE1, CFAP20, B3GNT6, SGMS1, SLC25A11, DUOX2, MACC1, NDUFS8, USO1, NDUFB1, THOC7, PSMA2, GSTA4, BNIP3, BARX2, ANXA4, SIAE, CLDN15, HADH, ATRN, TMEM53, GBA1, KDELR1, F12, ECSIT, TFF3, UQCRC1, ATP1B1, TRIM31, LCN2, DACT1, NOMO3, CACNA1H, ATP5F1D, STYK1, ATP5MK, RTN3, C1orf122, PTP4A1, NAPRT, LGALS9C, GSTO2, PLA2G10, HTRA1, RPTOR, SSR4, JAGN1, REG1A, RAC3, VSIG2, SURF4, SLC9A1, CEL, ATP5MF, C1QTNF5, MMP24, ADRA2A, LMOD1, MVB12A, MRPS24, AKR1B10, PCBD1, ELOVL6, SLC30A9, PCK2, PRSS12, PDZK1IP1, AIFM3, EMCN, ARF1, TIMM23, ALDH1A1, KIF19, HID1, GALM, DDAH1, TXN2, C9orf152, NDUFB3, NUMB, TPI1, FAR1, HES1, ASL, NOS2, CXCL3, PRSS8, OSBPL5, FAH, SNX7, GSR, RALGAPA2, SWI5, GLCE, PREP, RNF121, ZG16B, DPM3, LRP5, DACT3, BBLN, COX5A, HDGF, ZC2HC1C, PPT2, HIGD2A, NECAB3, CLEC3B, SST, TRIM15, PDSS2, VPS37A, CDKL1, YIF1A, TMEM8B, BCL2L15, LENG9, CSNK1G3, GALNT7, CMAS, ABHD6, MSRB2, ATP5PB, RAMP1, KCNMB1, ANKS4B, CORO1B, PSORS1C1, ALKBH7, UQCC1, SRD5A3, COQ5, ME2, PLCB3, MZT2B, RGMB, ELAC1, MGAT4A, TMEM100, MYO5C, PIPOX, GPC4, CA4, CDC42EP1, EPHB4, PRELID2, B4GALT1, VWA5A, HSD17B6, PRRG1, DDC, PEX14, MANSC1, TAC1, PRDX4, SPHK2, SH3BGR, MUC20, ZBED11, RAB1A, TSPO, SMARCA1, PNLIPRP2, TRIM2, PSME2, PTGFRN, MRPL21, ADAMTS1, ID1, ATP5MC1, CHCHD2, PAK4, SPR, PPP2R1A, TMEM187, NDUFB8, KRT2, CEBPD, TALDO1, CTSG, TMEM171, TBC1D22B, CAVIN1, COX4I1, JCHAIN, NIBAN2, MAP2K6, NDUFA10, UNC13B, LLGL2, UQCR11, P4HB, MMP15, SPAG16, ID4, CRY1, RAB20, SIL1, GMDS, PLBD1, DBNDD2, PLCXD2, GALNT12, CDC42EP5, UQCRB, VWA1, H1-0, PLVAP, CYC1, ARMC5, PYROXD2, NET1, GOLM1, CXCL1, TPM1, CD34, KLHL23, FAM50B, CMBL, MFSD2A, PRKCI, SIRAL1, ANG, UGT1A10, KDR, MICU1, STAT3, NFS1, NHERF1, ATP5F1B, MACIR, KBTBD11, NDN, MRPS12, COX7C, SSR3, ABHD14B, MYH14, CLDN12, RAB2A, NDUFAB1, HKDC1, DAD1, TFF1, LYZ, SEPHS2, ISOC1, LIPG, GNA11, TIMM13, COX6A1, CAMKMT, LRIG3, OSTC, C2, FUT2, XK, CLPP, DHX29, C15orf61, SPNS2, ZNF837, ZNF787, LXN, NUDT9, LACTB2, NRARP, DMTN, CBY1, EXD2, NR2F6, BATF2, ATP5MJ, KIF3B, DAP, ABCB8, CDR2L, C2CD4B, TPD52L1, CYB5A, G6PC3, HSP90B1, ECI1, ASPH, CRAT, CHP2, SORD, SLC39A7, AIFM1, COQ10B, ALG12, CASP6, FUT3, HPSE2, ATP10B, SEC61G, CYSRT1, MYDGF, PIK3R2, TMEM256, MAFG, CCDC85C, COQ4, TACO1, STX12, AP1S1, SH3BGRL2, HIBADH, LGMN, TSPAN18, BSPRY, ATL1, PCYT2, IDH1, GATA4, COPG1, SHMT1, TXNRD2, FAM162A, FH, REG1B, AKT1S1, PSMB5, CDC50B, TNNC2, COQ2, SYP, MOCOS, APOO, NDUFAF1, ATP5ME, BLZF1, CCNI2, GHITM, DEGS2, CHCHD4, DEFA5, EPB41L4A, MRPS7, TMEM183A, MLEC, COX7B, FNDC10, MRPS25, CYB561, VWF, PARP3, ARHGEF26, RNLS, CRELD2, MIF, RPS6KA2, INCA1, PTPA, SPON1, COX7A2L, RABAC1, DBI, HSPA12B, LGALS4, STXBP6, RRBP1, ANO10, PLP2, HSD17B8, IFT27, FKBP11, KCNS3, CLPB, RAB25, SLC7A8, ZP3, TM9SF1, ECHS1, KRT20, TCEAL9, ADTRP, PDE5A, COLEC11, PRADC1, LAMTOR3, ENDOG, EHHADH, AK1, TMEM88, LGALS9B, NDUFB10, AIG1, USP2, EI24, FKBP2, HHIP, TMEM106C, TMPRSS2, TPRN, UGDH, LAPTM4B, SIRT2, CHMP2A, CCDC51, TRIM54, LYPD6B, SLC16A10, CPT2, MRPL27, SPRY4, FLYWCH2, TMEM238, PRSS2, CCR2, ACAA2, KRTCAP2, WNK2, MPND, NDUFB5, PIGT, PLIN3, PPP1R14D, MAP2K2, SPINK1, DUSP23, ETFA, FTL, DDT, AGFG2, RHOT1, CXCL2, CKMT1A, MIPEP, SLC39A5, SPINK4, TMEM115, PXDC1, LAMB1, B9D1, VDAC1, SULT1A4, YIPF6, LRRC26, UBTD2, SLC4A2, KCNQ1, TSPAN1, SLC25A6, NDUFA13, SLC26A2, CCL15, FXYD1, CCL11, RAB11A, GIN1, TC2N, XBP1, CC2D1A, PPP1R14C, ETFB, ATP5PF, CPA3, TNIP1, SHC2, RPP25, MGST3, PRR5L, SENP3, ALDH7A1, CALML4, CLYBL, SPRYD7, DSTN, GPX2, VRK3, TRIQK, SCO2, CFI, NFIX, EHF, TMEM38B, LSR, TMEM176A, COX6C, NFKBIZ, PYCARD, NRXN2, LTBR, PDF, MSI1, PPA2, SOD1, DNASE1, DYNLT1, SYTL4, ATP6V1B2, EMC9, LRRC45, PPIB, PCTP, HACL2, MUC4, KRTCAP3, AKR1C3, MID1, MLN, TXN, SLC25A10, CREB3L1, TSPAN3, SPMIP6, TSPAN15, SLC19A3, GFPT1, SORBS2, PDK1, ATP5IF1, ASS1, GUCY2C, MRPL35, BCL10, FAM110D, GPR108, MTX2, WIPI1, APP, UQCR10, NDUFA1, FAHD2A, B4GALNT3, SYT5, MTUS1, ST14, TMEM238L, AKR1A1, IQGAP2, TMEM14A, STEAP1, PLN, CADPS2, LRP6, PGAP3, PDIA4, GSTT1, PDZD8, GSS, MAP7D2, SLC22A31, COMT, UQCRFS1, MRAP2, KDELR2, FAM174A, HNF1B, GPHN, ZSWIM6, SAV1, HES6, ALDH3A1, PTGES2, AIMP2, ALDH1B1, CX3CL1, CA9, SPTSSA, DMBT1, CENPX, NDUFB9, CDX1, AGR2, NGRN, GSK3A, TMBIM4, BACE2, ARL2, HSD11B2, MUC1, SLC37A1, OCRL, MPST, B4GALT2, ITPKA, COX10, HMGCL, MORF4L2, MPZ, SLC25A4, BROX, PLCH1, NDFIP2, NDUFS3, AP1M2, CRLS1, KRT8, CIAPIN1, CHMP1A, GATD3, TFG, SAA1, TECR, CHMP1B, HPS5, MLPH, GSKIP, DERL2, TICAM1, NLRP6, CES3, MRPL14, MAP7, PLGRKT, MYL12B, FREM1, GOT1, ATP5PO, MANF, RAB43, PTPRB, ZNF16, PPIC, HSBP1, TSPAN31, SLC33A2, SLC2A13, TMEM54, RNF186, TMEM208, PSMB2, ITM2C, COQ9, CAAP1, CASP5, PARVA, CLINT1, LTAP1, GSDMD, PAFAH2, ZC3H12A, BLVRB, SERTAD1, TXNDC17, CXCL6, GUK1, OSGIN1, CCL13, GIPC1, CPNE7, RER1, TM4SF20, DGAT1, SUSD2, SLC35B1, IFT43, SDHAF3, C11orf86, RPE, KLKB1, PDXP, ERV3-1, PRDX1, ACTN4, CFD, MRPS18A, FHDC1, NDUFS4, EMC2, THRA, TMED2, DLG3, SH3BP1, CARD16, H2AJ, SLC27A4, NFIB, NDUFS7, CCL28, MARVELD3, CFH, EPN3, TOMM22, PRKAR1B, NEK3, ALDH3B1, MVP, NTF3, MZT2A, NDUFC2, ORMDL2, FZD5, FOXA3, GLOD5, ARHGEF10L, CYP4F3, NDUFV1, SAA2, FLRT3, TMEM65, KIF1C, PIGR, CINP, NFKBIB, LRRC66, MUC2, YAE1, COX6B1, SDHB, INPP5A, BCAR1, OSR1, SDSL, PHYHIPL, COA6, EIF3K, ADH1C, CHCHD10, CHAC1, SLC25A37, NDUFB4, TSPAN12, COQ8B, PYCR1, NOXA1, CHGA, MPC1, CEACAM20, COXFA4L3, RBBP8NL, B3GNT2, CNPY2, HM13, DCAF11, ARHGAP8, PRRG2, QSOX1, HIBCH, TBC1D8B, CCL8, PPP1R16A, PROS1, CCRL2, XDH, IDH3A, NDUFA6, LMAN2, MAIP1, DNAJB11, ACSS2, CLTB, BSG, TM4SF18, PPP1R1B, MSRB1, GNPNAT1, RTN4IP1, FRAT2, SLC34A2, CCL20, EFNA2, GOSR2, PMM2, RSPH1, PDHA1, DCTN6, RBKS, YIPF5, WDR44, ACO2, NCOA7
